Paper: PMC11754618 (part 3 of 4)
Source: Rummagene, which extracts columns of genes from supplementary tables. Genes are given as human symbols even where the study used another organism, and not in the table's order.

Column: 41467_2025_56336_MOESM6_ESM.xlsx-Data_S5-Unnamed_2
Genes (2216): AAAS, AARS1, AARSD1, ABCB6, ABCB8, ABCC1, ABCC2, ABCC3, ABCC4, ABCC5, ABCD3, ABCE1, ABCF1, ABCF2, ABCF3, ABCG2, ABHD12, ABHD16A, ABRAXAS2, ACACA, ACACB, ACAD10, ACAD11, ACAD9, ACADM, ACADS, ACADSB, ACLY, ACO2, ACOT7, ACOT8, ACOT9, ACSL1, ACSL3, ACSL4, ACTB, ACTG2, ACTN4, ADAM10, ADAM17, ADAR, ADCY3, ADD1, ADGRE5, ADRM1, ADSS2, AFAP1, AFG3L2, AGAP3, AGFG1, AGK, AGPAT2, AGPAT3, AGPAT5, AGPS, AGRN, AGTRAP, AHCTF1, AHCYL1, AHNAK, AHNAK2, AHSA1, AHSG, AIFM1, AIFM2, AIMP1, AIMP2, AIP, AK6, AKAP10, AKAP12, AKAP13, AKAP8L, AKR1C1, AKR1C3, AKT1, AKT2, AKT3, ALAS1, ALB, ALDH18A1, ALDH1A1, ALDH1B1, ALDH2, ALDH3A1, ALDH3B1, ALDOA, ALG1, ALG12, ALG2, ALG5, ALKBH1, ALKBH2, ALYREF, AMHR2, AMMECR1, AMPD2, ANAPC2, ANAPC7, ANGEL2, ANKFY1, ANKLE2, ANKRD17, ANKS1A, ANLN, ANO6, ANP32A, ANTXR1, ANXA1, ANXA2, ANXA4, ANXA5, ANXA7, AP1G1, AP1G2, AP1M1, AP1S3, AP2A1, AP2M1, AP2S1, AP3B1, AP3D1, AP3M1, APAF1, APH1A, APLP2, APMAP, APOL2, APP, APPL1, APRT, AQR, ARAF, ARAP3, ARCN1, ARF1, ARF4, ARF5, ARF6, ARFGAP2, ARFGAP3, ARFGEF1, ARFGEF2, ARG1, ARGLU1, ARHGAP12, ARHGAP21, ARHGAP42, ARHGEF1, ARHGEF12, ARHGEF28, ARID2, ARL1, ARL2, ARL6, ARL6IP1, ARL6IP5, ARL6IP6, ARL8A, ARMC6, ARPC2, ASAP1, ASCC3, ASNS, ASPH, ASPM, ASPSCR1, ASXL2, ATAD3A, ATAD3B, ATG13, ATG7, ATG9A, ATIC, ATL1, ATL2, ATL3, ATM, ATP13A1, ATP1A1, ATP1B1, ATP2A2, ATP2B1, ATP2B4, ATP2C1, ATP5F1A, ATP5F1B, ATP5F1C, ATP5MF, ATP5MG, ATP5PB, ATP6V0A1, ATP6V1H, ATP7A, ATP9A, ATXN10, ATXN2, ATXN2L, ATXN3, ATXN7, ATXN7L3, AUP1, AURKB, AXL, AZI2, B2M, B4GALT4, BAG2, BAP1, BAZ1B, BCKDHA, BCLAF1, BET1, BICC1, BIRC2, BIRC6, BLVRA, BLVRB, BMPR2, BMS1, BNIP3, BOLA2B, BRCC3, BRIP1, BSG, BTAF1, BUB1, BUB1B, BUD23, BYSL, BZW1, C17orf75, C1QBP, C1R, CACYBP, CAD, CALM3, CALU, CAMK2D, CAMK2G, CAND1, CANX, CAPN1, CAPN2, CAPRIN1, CAPZA2, CAPZB, CARM1, CARMIL1, CARS1, CASP9, CAV1, CAVIN1, CBR1, CBX4, CCAR2, CCDC47, CCDC88A, CCNB1, CCNB2, CCNK, CCNT1, CCNYL1, CCT2, CCT3, CCT4, CCT5, CCT6A, CCT7, CCT8, CD44, CDC123, CDC16, CDC20, CDC42, CDC42BPA, CDC42BPB, CDC45, CDC50A, CDH1, CDH2, CDIPT, CDK1, CDK18, CDK5, CDK5RAP1, CDK6, CDS2, CEBPZ, CEMIP2, CENPF, CENPV, CEP170, CERCAM, CERS2, CERS6, CES1, CFAP20, CFL1, CHCHD3, CHCHD4, CHCHD6, CHD1L, CHD3, CHD4, CHLSN, CHORDC1, CHP1, CIAO2B, CISD1, CIT, CKAP4, CKAP5, CLASP1, CLCN7, CLDN2, CLINT1, CLP1, CLPTM1, CLPTM1L, CLPX, CLTA, CLTC, CLTCL1, CLUH, CMPK1, CMPK2, CMTM4, CMTR1, CNIH4, CNOT1, CNP, COG1, COG5, COG6, COIL, COLGALT1, COMT, COPA, COPB1, COPB2, COPE, COPG1, COPG2, COPS2, COQ8A, COQ8B, COTL1, COX11, COX15, COX20, COX7A2, COX7A2L, COX7B, COXFA4, CPD, CPS1, CPSF1, CPSF2, CPSF3, CPSF4, CPSF6, CPSF7, CPT1A, CRNKL1, CRTAP, CRYAB, CRYZ, CSDE1, CSE1L, CSGALNACT1, CSNK1A1, CSNK1D, CSNK1G1, CSNK2A1, CSNK2A2, CSNK2B, CTBP1, CTBP2, CTDNEP1, CTNNB1, CTNND1, CTPS1, CTSB, CTSD, CTSL, CTSZ, CTTN, CTU2, CUL3, CUL4A, CUL4B, CUL5, CYB5R1, CYB5R3, CYB5R4, CYBC1, CYBRD1, CYC1, CYFIP1, CYLD, CYP24A1, CYP2S1, CYRIB, D2HGDH, DAD1, DAP3, DARS1, DARS2, DBT, DCAF1, DCAF10, DCAF8, DCP1A, DCPH1, DCTN1, DDB1, DDOST, DDX1, DDX17, DDX18, DDX19A, DDX20, DDX21, DDX23, DDX24, DDX31, DDX39A, DDX39B, DDX3X, DDX3Y, DDX41, DDX42, DDX46, DDX47, DDX49, DDX5, DDX51, DDX54, DDX56, DDX6, DDX60, DDX60L, DECR1, DEGS1, DENND10, DENND4C, DERL1, DERL2, DGAT1, DGLUCY, DHCR7, DHRS7, DHRS7B, DHX15, DHX29, DHX32, DHX33, DHX36, DHX37, DHX9, DIAPH1, DIS3, DLAT, DLD, DLG5, DMAP1, DMXL2, DNA2, DNAAF5, DNAJA1, DNAJA2, DNAJA3, DNAJB1, DNAJB12, DNAJC10, DNAJC11, DNAJC13, DNAJC2, DNAJC7, DNM1, DNM1L, DNM2, DOCK10, DOCK5, DOCK6, DPM1, DPM3, DPY19L1, DPYSL2, DPYSL5, DRG1, DRG2, DSC1, DSG1, DSG2, DSP, DSTN, DTX3L, DYNC1H1, DYNC1I2, DYNC1LI2, DYNLL1, EARS2, ECE1, ECH1, ECPAS, ECT2, EDC4, EDEM3, EED, EEF1A1, EEF1A2, EEF1D, EEF1G, EEF2, EEFSEC, EEPD1, EFR3A, EGFR, EGLN1, EHBP1, EHBP1L1, EHD2, EHD4, EIF2AK2, EIF2B3, EIF2B4, EIF2B5, EIF2D, EIF2S1, EIF2S2, EIF2S3, EIF3A, EIF3B, EIF3C, EIF3D, EIF3E, EIF3F, EIF3G, EIF3I, EIF3K, EIF3L, EIF3M, EIF4A1, EIF4A3, EIF4G1, EIF4G2, EIF4G3, EIF5A, ELAC2, ELAVL1, ELMO2, ELMOD2, ELOB, ELOC, EMC1, EMC3, EMC7, EMC8, EMD, EMG1, ENY2, EPB41L1, EPB41L2, EPHA2, EPRS1, EPS8L2, ERAL1, ERAP1, ERBIN, ERCC1, ERCC2, ERCC3, ERCC6L, ERF, ERG28, ERGIC1, ERGIC2, ERLEC1, ERLIN1, ESCO2, ESYT1, ESYT2, ETF1, ETFB, EXOC1, EXOC2, EXOC4, EXOC6, EXOSC10, F2RL1, FA2H, FADS1, FADS2, FAF2, FAM120A, FAM20B, FAM8A1, FAM91A1, FANCA, FANCD2, FANCI, FAR1, FARP1, FARS2, FASN, FASTKD2, FASTKD4, FASTKD5, FAT1, FAU, FBL, FBN2, FBXO17, FBXO22, FDPS, FDXR, FECH, FEN1, FERMT1, FERMT2, FH, FHL1, FHL2, FHL3, FIP1L1, FIS1, FKBP11, FKBP8, FKBP9, FLG2, FLII, FLNA, FLNB, FLOT1, FN1, FOXK1, FOXK2, FRMD8, FRYL, FSCN1, FTSJ3, FUBP1, FUBP3, FUS, FXR1, FXR2, FZD2, G3BP1, G3BP2, G6PD, GAA, GABARAP, GABRB3, GALE, GALK1, GALNT1, GALNT10, GALNT2, GALNT7, GANAB, GAPDH, GARS1, GART, GBF1, GBP3, GCDH, GCLM, GCN1, GDI2, GEMIN4, GEMIN5, GET4, GFM2, GFPT1, GGCX, GIGYF2, GIT1, GJA1, GLB1, GLG1, GLI2, GLS, GLUD1, GMPS, GNA11, GNA13, GNAI1, GNAI2, GNAI3, GNAS, GNB4, GNE, GNL2, GNL3, GNPAT, GOLGA4, GOLGA5, GOPC, GPAA1, GPAT4, GPATCH8, GPD2, GPR107, GPR108, GPR180, GPSM1, GRAMD1A, GRB10, GSDMD, GSDME, GSK3B, GSN, GSPT1, GSTK1, GSTP1, GTF2B, GTF2H2, GTF2I, GTF3C1, GTF3C2, GTF3C3, GTF3C4, GTF3C5, GTPBP1, GTPBP10, GTPBP4, GTPBP6, GUCY1A1, GUF1, GULP1, H1-0, H1-10, H1-3, H1-4, H2AC20, H2BC18, H2BC21, H2BN1, H4C16, HACD3, HACL2, HADHA, HADHB, HAUS6, HAX1, HCCS, HCFC1, HDAC1, HDAC6, HDHD5, HDLBP, HEATR1, HEATR5A, HECTD1, HECTD3, HELLS, HELZ2, HERC1, HERC2, HERC4, HERC5, HERC6, HEXA, HEXB, HEXIM1, HFE, HJURP, HK1, HK2, HLA-A, HLA-B, HLA-C, HLA-E, HLA-F, HLTF, HM13, HMGCS1, HNRNPA0, HNRNPA1L2, HNRNPA2B1, HNRNPA3, HNRNPAB, HNRNPC, HNRNPF, HNRNPH1, HNRNPH2, HNRNPH3, HNRNPK, HNRNPL, HNRNPLL, HNRNPM, HNRNPR, HNRNPU, HNRNPUL1, HP1BP3, HPF1, HPRT1, HSD17B10, HSD17B11, HSD17B12, HSD17B4, HSD17B7, HSDL1, HSDL2, HSP90AA1, HSP90AB1, HSP90B1, HSPA1B, HSPA2, HSPA5, HSPA8, HSPA9, HSPB1, HSPD1, HTATSF1, HUWE1, HYOU1, IARS1, IARS2, IBTK, IDH2, IDH3A, IDH3B, IDH3G, IDI1, IFI16, IFI44, IFIH1, IFIT1, IFIT2, IFIT3, IFIT5, IFT172, IFT46, IGF1R, IGF2BP1, IGF2R, IGFBP4, IGFBP7, IGHMBP2, IKBKB, IL13RA1, IL1RAP, IL6ST, ILF2, ILF3, IMMT, IMPDH2, INF2, INPP5F, INTS1, INTS11, INTS12, INTS13, INTS2, INTS3, INTS4, INTS6, IPO11, IPO4, IPO7, IPO8, IPO9, IQGAP1, IQGAP3, IRF3, IRF7, IRF9, IRS2, ISCA1, ISG15, ITGA11, ITGA2, ITGA3, ITGAV, ITGB1, ITGB4, ITGB5, ITM2C, ITPA, ITPR2, ITPR3, ITPRIP, JAG1, JAGN1, JAK1, JUP, KARS1, KDELR1, KDM3B, KDSR, KHDRBS1, KHSRP, KIAA0930, KIDINS220, KIF11, KIF14, KIF1C, KIF21A, KIF23, KIF2A, KIF2C, KIF3A, KIF3B, KIF5B, KIFAP3, KIFBP, KIFC1, KIFC3, KLHL1, KMT2B, KNTC1, KPNA2, KPNA6, KPNB1, KRT1, KRT10, KRT14, KRT15, KRT16, KRT17, KRT18, KRT19, KRT2, KRT5, KRT6A, KRT6B, KRT7, KRT8, KRT81, KRT9, KTN1, KYNU, L2HGDH, L3HYPDH, LACTB, LAMB1, LAMP1, LAMP2, LAP3, LARP1, LARS1, LARS2, LATS1, LBR, LCLAT1, LCMT1, LDHA, LDHB, LDLR, LEMD3, LENG8, LGALS3BP, LGMN, LGR4, LIG1, LIG3, LLGL2, LMAN1, LMF2, LMNA, LMNB1, LMNB2, LMTK1, LNPEP, LONP1, LOXL2, LPCAT1, LPCAT3, LPGAT1, LPP, LRBA, LRP1, LRP8, LRPPRC, LRRC40, LRRC4B, LRRC59, LRRC8D, LSG1, LSM14A, LTA4H, LUC7L, LUC7L2, LUZP1, LYN, MAD1L1, MAD2L1, MAGED2, MAGT1, MAIP1, MALSU1, MAN1B1, MAP1A, MAP1B, MAP1S, MAP2K1, MAP2K3, MAP3K20, MAP4, MAP4K3, MAP4K5, MAP7, MAP7D3, MAPK1, MAPK15, MAPK9, MAPRE2, MARS1, MAT2A, MATR3, MBOAT2, MBOAT7, MCCC1, MCCC2, MCM2, MCM3, MCM4, MCM5, MCM6, MCM7, MCU, MED12, MED16, MED23, MELTF, MEMO1, MET, METTL13, METTL16, MFAP1, MFF, MFGE8, MGAT1, MGST1, MGST3, MICAL1, MICOS13, MICU2, MID1, MIMS1, MINK1, MISP, MKI67, MLEC, MLF2, MLH1, MLKL, MLPH, MLST8, MMP15, MMS19, MOCOS, MON2, MORC2, MORC3, MPDZ, MPG, MRC2, MRE11, MRPL10, MRPL19, MRPL2, MRPL22, MRPL3, MRPL30, MRPL37, MRPL38, MRPL4, MRPL45, MRPL47, MRPL48, MRPL49, MRPL50, MRPL51, MRPL53, MRPL55, MRPL58, MRPL9, MRPS10, MRPS11, MRPS12, MRPS14, MRPS17, MRPS18B, MRPS2, MRPS22, MRPS26, MRPS28, MRPS30, MRPS31, MRPS35, MRPS5, MRPS7, MRPS9, MSH2, MSH3, MSH6, MSMO1, MSTN, MSTO1, MT-ATP6, MT-CO2, MT-CYB, MT-ND1, MT-ND2, MTA2, MTA3, MTCH1, MTCH2, MTCL1, MTFP1, MTHFD1, MTHFD1L, MTHFD2, MTMR1, MTOR, MTPAP, MTR, MTUS1, MTX1, MTX2, MVP, MX1, MYBBP1A, MYH9, MYL6, MYL9, MYO15B, MYO19, MYO1B, MYO1C, MYO1E, MYO9B, MYOF, NAA10, NAA15, NAA30, NAA35, NAA50, NAA60, NAMPT, NAP1L1, NAP1L4, NAPA, NARS2, NAT10, NAT14, NAV1, NBAS, NBEAL1, NBEAL2, NBN, NCAPD2, NCAPD3, NCAPG, NCAPG2, NCAPH, NCBP1, NCBP2, NCDN, NCKAP1, NCLN, NCOR2, NDC1, NDRG3, NDUFA10, NDUFA11, NDUFA13, NDUFA6, NDUFA9, NDUFAF3, NDUFAF7, NDUFB5, NDUFB9, NDUFC2, NDUFS1, NDUFS3, NDUFS4, NDUFS5, NDUFS7, NDUFV1, NDUFV3, NECAP2, NEDD4L, NEK9, NEMP1, NFKB2, NFS1, NFXL1, NGEF, NGLY1, NHLRC2, NIPA1, NIPA2, NIPSNAP1, NIPSNAP2, NKRF, NLRP2, NMD3, NME2, NMT1, NNMT, NOB1, NOC3L, NOC4L, NOL10, NOL11, NOL9, NOLC1, NOMO1, NONO, NOP14, NOP16, NOP2, NOP53, NOP56, NOP58, NOSIP, NOTCH1, NPEPPS, NPHP3, NPM1, NPTN, NQO1, NR3C1, NRAS, NRBP2, NRP1, NRP2, NSA2, NSDHL, NSF, NSUN2, NSUN5, NT5E, NUB1, NUBP2, NUBPL, NUCLEOLIN, NUDC, NUDT1, NUFIP2, NUMA1, NUMB, NUP107, NUP133, NUP153, NUP155, NUP160, NUP188, NUP205, NUP210, NUP214, NUP37, NUP85, NUP93, NUP98, NXN, OAS1, OAS2, OAS3, OASL, OAT, OCIAD2, OCRL, ODR4, OGA, OGDH, OGFR, OPA1, ORAI1, ORC4, OS9, OSBPL8, OTUB1, OTUD1, OTUD4, OTUD5, OTUD6B, OTUD7B, OXA1L, P3H1, P3H2, P3H3, P3H4, P4HA1, P4HA2, P4HB, PA2G4, PABPC1, PABPC4, PACS1, PAFAH1B3, PAK4, PALD1, PALS2, PANK4, PAPOLA, PAPOLG, PAPPA, PAPSS1, PAPSS2, PARD3, PARG, PARN, PARP1, PARP10, PARP12, PARP14, PARP2, PARP4, PARP9, PATL1, PC, PCBP1, PCBP2, PCCA, PCCB, PCID2, PCK2, PCMTD1, PCNA, PCNP, PDCD6IP, PDCL, PDE8A, PDF, PDHA1, PDHB, PDHX, PDIA3, PDLIM5, PDLIM7, PDS5A, PDXDC1, PELO, PES1, PEX3, PFKL, PFKM, PFKP, PGAM5, PGD, PGM2L1, PGM5, PGRMC1, PGRMC2, PGS1, PHB1, PHB2, PHC3, PHF3, PHF6, PHF8, PHGDH, PHKA1, PHLDA1, PHRF1, PI4KA, PI4KB, PIGK, PIGO, PIGT, PIGU, PIK3AP1, PIK3C2A, PIP5K1A, PKM, PKN2, PLA2G4A, PLAA, PLAU, PLAUR, PLD3, PLEC, PLEK2, PLK1, PLOD1, PLOD2, PLOD3, PLPP6, PLXNA1, PLXNB2, PML, PMM2, PMS1, PNKP, PNN, PNPLA6, PNPT1, POFUT1, POGLUT2, POLA1, POLD1, POLD2, POLDIP2, POLE, POLE2, POLR1C, POLR1E, POLR2A, POLR2B, POLR2C, POLR2H, POLR2J, POLR3A, POMK, PON2, PON3, POP1, POTEJ, PPAN, PPAT, PPHLN1, PPIB, PPIP5K2, PPM1F, PPME1, PPP1CA, PPP2R1A, PPP3CA, PPP4R1, PPP6R1, PPP6R3, PRDX1, PRDX3, PRDX6, PREB, PREP, PRIM1, PRKAA1, PRKACA, PRKCA, PRKCD, PRKCI, PRKCQ, PRKCSH, PRKCZ, PRKD2, PRKDC, PRMT1, PRORP, PRPF3, PRPF31, PRPF4, PRPF40A, PRPF6, PRPF8, PRPS1, PRPS2, PRPSAP1, PRRC2A, PRRC2B, PRRC2C, PSEN1, PSMA2, PSMA4, PSMA5, PSMA6, PSMB5, PSMB6, PSMC1, PSMC2, PSMC3, PSMC4, PSMC5, PSMC6, PSMD1, PSMD10, PSMD11, PSMD12, PSMD14, PSMD2, PSMD3, PSMD4, PSMD6, PSMD8, PSME4, PSPC1, PTBP1, PTBP3, PTCD1, PTCD2, PTCD3, PTDSS1, PTDSS2, PTGES, PTGES3, PTGR1, PTK2, PTK2B, PTPN14, PTPN2, PTPN23, PTPN9, PTPRF, PTPRJ, PTPRM, PTRH2, PUM1, PUM3, PURA, PUS1, PUS7, PYCR1, PYCR2, PYGB, PYGM, QARS1, QNG1, QRICH1, QTRT2, RAB10, RAB11A, RAB11FIP5, RAB12, RAB13, RAB18, RAB1A, RAB21, RAB29, RAB2A, RAB32, RAB34, RAB35, RAB3B, RAB3GAP2, RAB5A, RAB5B, RAB5C, RAB6A, RAB7A, RAB8A, RAB8B, RABGAP1, RABGGTA, RABL3, RAC3, RACGAP1, RACK1, RAD1, RAD23A, RAD50, RAE1, RALGAPB, RALY, RAN, RANBP2, RANBP6, RAP1B, RAP2B, RAP2C, RARS1, RARS2, RASA2, RB1, RBBP7, RBCK1, RBM12, RBM14, RBM15, RBM17, RBM25, RBM26, RBM27, RBM34, RBM39, RBM47, RBMX, RCC1, RCC1L, RCC2, RCE1, RCL1, RCN1, RCN2, RDH10, RDH11, RDH14, RDX, RELB, RETSAT, RFC2, RFC4, RFC5, RFK, RFT1, RFTN1, RGPD6, RHEB, RHOA, RHOC, RHOG, RHOT2, RHPN2, RICTOR, RIGI, RIPK1, RIPK2, RMDN3, RNASEL, RNF175, RNF213, RNGTT, RNH1, RNPEP, ROCK1, ROCK2, RPA1, RPL10, RPL10A, RPL11, RPL12, RPL13, RPL13A, RPL14, RPL15, RPL17, RPL18, RPL18A, RPL19, RPL21, RPL22, RPL22L1, RPL23, RPL23A, RPL24, RPL26, RPL27, RPL27A, RPL28, RPL3, RPL30, RPL31, RPL32, RPL34, RPL35, RPL35A, RPL36, RPL36A, RPL37, RPL37A, RPL38, RPL4, RPL5, RPL6, RPL7, RPL7A, RPL8, RPLP0, RPLP1, RPLP2, RPN1, RPN2, RPS10, RPS11, RPS12, RPS13, RPS14, RPS15, RPS15A, RPS16, RPS17, RPS18, RPS19, RPS2, RPS20, RPS23, RPS24, RPS25, RPS26, RPS27, RPS27A, RPS27L, RPS28, RPS3, RPS3A, RPS4X, RPS5, RPS6, RPS6KA1, RPS6KA3, RPS6KA4, RPS7, RPS8, RPS9, RPTOR, RPUSD3, RRAS, RRAS2, RRBP1, RRM1, RRM2, RRP12, RRP7A, RSL1D1, RTCA, RTCB, RUSF1, RUVBL1, RUVBL2, S100A16, S100A6, SAAL1, SACK1D, SACM1L, SAE1, SAFB, SAFB2, SAMD9, SAMHD1, SAMM50, SAR1A, SARS2, SART1, SART3, SBDS, SBNO1, SCAMP3, SCAMP4, SCCPDH, SCD, SCD5, SCFD2, SCO1, SCPEP1, SCRIB, SDF2L1, SDF4, SDHD, SDSL, SEC11A, SEC16A, SEC23A, SEC23IP, SEC24B, SEC24C, SEC31A, SEC61A1, SEC63, SEH1L, SEMA3C, SEPTIN2, SEPTIN7, SEPTIN9, SERBP1, SERINC1, SERPINB6, SERPINB9, SERPINH1, SET, SF3A3, SF3B1, SF3B2, SF3B3, SFPQ, SFSWAP, SFXN1, SFXN3, SFXN4, SGPL1, SH3PXD2B, SHMT1, SHMT2, SIN3A, SIPA1L3, SKIC2, SLC12A2, SLC12A6, SLC12A7, SLC16A1, SLC16A3, SLC1A4, SLC1A5, SLC22A3, SLC25A1, SLC25A10, SLC25A11, SLC25A12, SLC25A13, SLC25A15, SLC25A22, SLC25A24, SLC25A3, SLC25A32, SLC25A4, SLC25A5, SLC25A6, SLC26A2, SLC27A2, SLC27A4, SLC27A6, SLC29A1, SLC2A1, SLC2A3, SLC30A1, SLC30A5, SLC31A1, SLC33A1, SLC35B1, SLC35C1, SLC35F6, SLC38A10, SLC39A10, SLC39A14, SLC39A6, SLC3A2, SLC4A7, SLC61A1, SLC6A6, SLC7A1, SLC7A11, SLC7A5, SLFN11, SLIRP, SLK, SLTM, SLU7, SMARCA1, SMARCA5, SMARCAD1, SMARCAL1, SMARCC2, SMC1A, SMC2, SMC3, SMC4, SMC5, SMCHD1, SMPD4, SND1, SNRNP200, SNRNP70, SNRPB, SNRPD3, SNTB2, SNX17, SNX2, SNX3, SNX6, SOAT1, SOCS6, SPART, SPATA2, SPCS2, SPCS3, SPECC1, SPG7, SPTAN1, SPTBN1, SPTLC1, SPTLC2, SQLE, SQOR, SQSTM1, SRC, SRFBP1, SRM, SRP14, SRP19, SRP68, SRP72, SRP9, SRPK1, SRPRB, SRRM2, SRRT, SRSF1, SRSF10, SRSF3, SRSF6, SRSF7, SRSF8, SRSF9, SSB, SSBP1, SSR1, SSR3, SSR4, ST6GAL2, STAT1, STAT2, STAT3, STAT5B, STAU1, STEAP3, STIM1, STK32C, STOML2, STRAP, STT3A, STT3B, STX17, STXBP2, STXBP3, SUCLA2, SUCLG2, SUGP2, SUGT1, SUPT5H, SUPV3L1, SURF1, SURF4, SURF6, SYMPK, SYNCRIP, SYPL1, SZT2, TACO1, TAF1C, TAMM41, TANC2, TAOK2, TAOK3, TAP1, TAP2, TAPBP, TARDBP, TBC1D15, TBC1D31, TBC1D5, TBC1D8, TBC1D9B, TBCD, TBCE, TBK1, TBL2, TCEAL1, TCIRG1, TCOF1, TCP1, TDRD7, TDRP, TECR, TELO2, TFIP11, TGFB1I1, TGFBI, TGM2, TGS1, THADA, THBD, THBS1, THEM6, THEMIS2, THOC2, THRAP3, THSD7A, TIGAR, TIMELESS, TIMM17A, TIMM17B, TIMM21, TIMM23, TIMM29, TIMM44, TIMM50, TIMMDC1, TIMP1, TIPRL, TJP1, TK1, TKT, TLCD1, TLCD4, TLN1, TM9SF1, TM9SF2, TM9SF3, TM9SF4, TMCO1, TMED1, TMED10, TMED2, TMED3, TMED4, TMED5, TMED7, TMEM106B, TMEM11, TMEM115, TMEM120A, TMEM126A, TMEM161A, TMEM161B, TMEM164, TMEM165, TMEM167A, TMEM201, TMEM209, TMEM223, TMEM259, TMEM33, TMEM38B, TMEM41B, TMEM43, TMEM63B, TMEM70, TMEM87B, TMEM97, TMPO, TMPPE, TMT1B, TMTC3, TMX1, TMX2, TMX3, TNFAIP2, TNPO1, TNPO3, TNRC6A, TNS1, TNS3, TNS4, TOE1, TOMM22, TOMM40, TOP1, TOR1A, TOR1AIP2, TOR3A, TOR4A, TP53I11, TRA2B, TRAF7, TRAM1, TRAM2, TRANK1, TRAP1, TRAPPC10, TRIM14, TRIM22, TRIM23, TRIM25, TRIM28, TRIM47, TRIP12, TRIP13, TRIP4, TRMT10C, TRMT5, TRNT1, TRUB2, TSC2, TSEN34, TSEN54, TSFM, TSPAN14, TSR1, TTC27, TTC5, TTF2, TTK, TTLL12, TUBA1C, TUBA4A, TUBB, TUBB2A, TUBB3, TUBB4B, TUBB6, TUBG1, TUBGCP2, TUFM, TUT7, TWF1, TWF2, TXNDC5, TXNDC9, TXNRD1, TYW1, U2AF1, U2AF2, UBA6, UBAP2L, UBE2D3, UBE2E1, UBE2E2, UBE2L6, UBE2M, UBE2O, UBE3C, UBLCP1, UBR1, UBR4, UBR5, UCHL1, UCHL3, UCHL5, UCK2, UCKL1, UFL1, UGDH, UNC45A, UNC93B1, UPF1, UQCC5, UQCR10, UQCRC1, UQCRC2, UQCRFS1, USO1, USP10, USP11, USP14, USP15, USP16, USP17L17, USP18, USP19, USP20, USP24, USP25, USP28, USP3, USP32, USP33, USP34, USP35, USP37, USP38, USP39, USP4, USP40, USP42, USP45, USP47, USP48, USP5, USP7, USP8, USP9X, UTP20, UTP3, UTP4, UTP6, VAC14, VAPA, VARS1, VAT1, VCP, VCPIP1, VDAC1, VDAC2, VDAC3, VIM, VIPAS39, VKORC1, VKORC1L1, VLDLR, VMP1, VPS13A, VPS13C, VPS16, VPS26A, VPS26B, VPS26C, VPS33B, VPS35, VPS35L, VPS53, VRK2, VTA1, VWA8, WDR11, WDR59, WDR6, WDR62, WDR7, WDR75, WFS1, WWC3, WWOX, WWP2, XIRP2, XPNPEP3, XPO1, XPO5, XPO7, XPOT, XRCC5, XRCC6, XRN2, YARS1, YARS2, YBX1, YBX3, YES1, YIF1B, YIPF5, YLPM1, YME1L1, YOD1, YTHDF1, YWHAB, YWHAG, YWHAH, YWHAQ, YY1, ZBTB21, ZC3HAV1, ZC3HAV1L, ZC3HC1, ZDHHC17, ZDHHC5, ZMAT2, ZMYM2, ZNF207, ZNF326, ZNFX1, ZWILCH, ZYX, ZZEF1
